Gene lists read by software from the paper's tables and supplementary files (Rummagene). Names were converted to human gene symbols, whatever the organism studied; row order is not kept.

Genes (11): SRM BTK FLT3 TXK CSK FGFR4 ITK FRK FLT4 FLT1 JAK2
Column: fphar-12-794325.nxml--Kinase_name
Caption: and is highly dependent on the contents of the underlying phosphorylation databases. Kinase score (**Table 2**)  Top 20 affected kinases ranked according to kinase scores for KIM-161 at 0.1 µM treatment of HL60 leukemia cellsSRMITKJAK1~bFRKTyro3/SkyFLT1FLT3JAK2FLT4RetFesEphA2CSKRonRosBTKLckFGFR4TXKCCK4/PTK7

Paper: PMC8766756
